Paper: PMC9161725 (part 2 of 3)
Gene lists read by software from the paper's tables and supplementary files (Rummagene). Names were converted to human gene symbols, whatever the organism studied; row order is not kept.

Column: Table_4.xlsx-COVID-19-ACE2
Caption: show the intersection of COVID-19-related genes, EHF-related genes, and puerarin targets. 69 common genes (**Supplementary Table 4**)  Common gene of COVID-19, EHF, puerarin  Click here for additional data file
Genes (2097): AGT TCF12 EIF3M ADGRE1 MND1 ALG5 KCNN3 CHAT LTF RHOA RPS15A HMGB1 IFNL1 TUBB4B CYBB CD2AP IL1RN ADRA2B UMOD MBL2 MAPK9 IL12A NCOR2 AOC1 GLG1 HSP90AA1 MMP9 KIF1A HCK ANXA13 SLAMF8 TIMP3 SNAP29 GSTT1 H1-4 ROMO1 HLX GEM ADAP2 OCLN F13B IFIT3 PEA15 C1QC ITGA2B EIF2S3 ZFYVE28 BCS1L NFE2L2 OPRM1 GPR42 CTSD TJP1 PADI4 EEF1A2 TROAP S100A4 TEK TXNRD2 CDKN1A HK1 CFD ABCG2 CAD TCN1 SLC1A3 EIF3L PTGES2 CYP2C9 SUCNR1 HBG2 IFNA2 TRIM22 SPINK4 FCGR1A ST6GALNAC3 PDIA4 H1-6 UBQLN4 ICAM1 GRM8 MYH6 MGAT4A MICB MON2 PRL NDUFB10 IMPDH2 SLC19A1 FPR1 SPTLC2 PCLAF APOB RPL35A ASPM GRIA4 ST3GAL2 IFIT2 HACL2 HJURP SPACA9 SRP54 RPS28 SEC31B PIK3R3 NRP2 ZMYND10 UPF1 GADD45G C3 TRAF3 MMP8 SLC12A5 CYP2E1 EGF TREM2 MARCHF1 MGAT4C CCL17 ATP5MG PPP1R10 GSTM1 RAD50 BAIAP2 RPL36 NUP153 MAP2K4 SYNPO2L GPHN SALL1 UBE2H PPT1 SELENOP C8B PPP1R7 RAF1 IFNL2 CHCHD2 CTPS1 OXT CLCC1 RPL18 CENPF KRT15 LONP1 GADD45B EXOSC5 RFPL4AL1 RPL7A VPS41 IGFBP7 NDRG1 ABCF2 PSMG3 DERL3 PITRM1 DGKA CTSZ S100G GJA1 PPP1R12A TNNT2 TMPRSS11D ERVFRD-1 CEP128 TAAR1 G3BP1 EEF1A1 HLA-B SHCBP1 MAPK1 TMED9 DEFA1B ENPEP WDTC1 MTHFR POLD3 MAP1LC3B TNNI1 C1orf146 IL10 WNT7A SOS1 SPP1 SCGB3A1 ACCS DDX60 FAP MAP2 VEGFA BATF2 RPL27A G3BP2 NT5E TBXAS1 PPP1R9B TFPI RPS6KA1 PKD2L1 PDGFB SAA1 CELSR3 PKIA PPP1CC FECH MAGI2 C9 PAFAH1B1 PENK FDXR MT2A EHD3 UCHL1 STIL BBS9 GTPBP6 ATP6AP1 MSR1 OPRD1 EIF3E IFNA10 SLC30A2 KLRC1 CLNS1A ATG4A CRP BRCA1 IFNA17 MFF RAD54L ANAPC11 PPP1R9A IDE PHB2 ALB FOS APC CCL3 OR2B2 ITPR1 PPP1CA DLL1 HIF1A SELL S100A2 HBA1 MRE11 DHCR7 FKBP3 IL6R CLDN4 HLA-DRA CAND1 FGG ZC3HAV1 CD59 FGF1 COL1A1 MED12L ACAD9 CD8B GPRC5D S1PR2 TMPRSS2 GBP5 HK2 APP RHEB NDC1 AGER MAF PPP1R14A DHX58 CAT IKBKB IGSF11 MBTPS2 CHMP7 DEFA4 S100A12 ACACA NPPC FBXO16 COMT KRT5 EIF4G2 ANO6 CAMP MASP2 TTC27 MCM10 FBL CDC45 TFF3 UQCRQ AAK1 GAD2 MLEC EXO1 CDCA5 SSTR4 PARP9 UQCR11 ABCB4 QTRT1 NCAPG BMAL1 RPL6 RPS3 DPYSL3 TTK CTSG AGTR2 PDX1 CEP55 RPL27 GP1BA DMTN COL1A2 TGFB1 CCL25 STX6 NUP62 NEK7 RPS25 RPS10 FAM47E LZTFL1 LDHA POLR2G PBK STUB1 S100A9 C2 PPARGC1A USF2 SREBF2 AMBP PRR29 MICAL1 CCL20 SLC27A5 ORC1 SPANXB1 PPP1R15A CD74 MARCKS TMEM9 GLDC PTPRD NUP88 NUF2 WIPI1 CHMP4A LUC7L DNM2 CSF3 ECRG4 ARL3 SCAI TARM1 RHOB ITM2C ATG16L1 TMA7 ATG12 RPL26 PGD F10 TNFRSF1A EFNA1 JAK3 RUNX2 IL23A SMN1 YY2 CRYGD TRPV1 GNG2 C8G SLTM C1S MAPK8 IFI44 BPI CMA1 NFKBIA EDNRA SNU13 KRT17 ZNF250 TXNIP HAUS4 PTGS2 CEBPD FADD ADIPOQ UNC13D OAS3 AGPAT2 CCDC78 PSMD11 SPART BRS3 EIF2AK1 CCDC88A SMIM10L2A ATP1A1 BAX MET TREM1 LAMP3 RPS8 SIN3A PSMD1 DAD1 MMP12 EIF3K GPX1 CCR9 CCDC124 CDCA3 IL17RA IFNA6 DDX1 TMPO PARP16 PDGFRB SRP72 CASP9 PKIG IFI6 RPS11 BIRC5 BNIP3 INSRR OPN1MW PRDX6 NR3C1 TSPAN15 PDCD4 NR1H3 NHSL2 MAP2K1 E2F8 GATA4 PINK1 NTRK3 NAE1 CDKN3 BHLHA15 SGCE PPP1R12C CEBPZ PPP1R11 CXCL3 CFAP95 TAB2 IFIH1 PPP1R1C PPP1R16B ANG EIF3D SLC6A19 FASLG GALNS SERPINA3 MAX LCN2 COL11A2 CCNA2 RSL24D1 SLC25A10 OR6K3 PTPRN2 RPL39 NKRF SOD1 SYNPR LIAS ACR RPL41 ITGB4 B2M RHCE GLP1R AR UROS TOMM70 OR51E2 MIXL1 IFNA8 NEK6 CEBPA EIF2A PMEPA1 AHI1 STAT2 TLR8 BGLAP EXOSC8 KLF4 GC H2BC15 CD36 RPL36AL INHBB CLEC4M PPP1R16A SFTPB BCR MAP3K7 AK1 NCF2 RPS15 PDHX PAGR1 RBM41 PRKCB MKI67 SECTM1 DNAJC11 STX7 ICOSLG VPS39 DAB1 PLPBP ATG3 HMGCR NEK2 CENPE FKRP IL6ST LPO MELK IL12RB2 MAP2K2 F8 HLA-DRB1 XAF1 RNMT KIFC1 PKM CD300E PRR7 CD38 KDELR1 RAB1A MEPCE PSTPIP1 SCCPDH C6 H2AC18 AQP1 SLC8A1 SMTNL1 MAPK3 IGFBP2 HAMP CASP12 EIF3I AP2A2 ST3GAL1 RPS27 LARP4B ART3 TP53 MX2 MICA ISG15 RPS14 MAPK14 CD80 TMEM52B APEX1 IGF1 THBD FGB IRAK1 BCL2 ERG MAP1LC3A ARHGAP11B TAMM41 COPG1 PSG2 HAVCR1 KCNQ2 PROC NELFCD MAN1B1 BRD1 PPP4C SLC25A25 CUL2 SLC35F1 ESCO2 RPS16 CENPI SGO1 GDF15 CCL8 CXCL5 PRDX1 COG1 ALDH1L2 ANO1 WIPF1 CD99 NHP2 TOMM20 ZFYVE1 CD81 ABL2 OTOF RNF213 ANGPTL6 SMDT1 FCGR3B PIK3R2 ERVW-1 BLVRB TBC1D8 PPP1R12B PSMA6 CDA VWF ECI1 ANGPT2 XK TTR P2RY14 VAMP8 PARP8 APOA1 IL2 LOC102724197 LRP2 BOLA2 AKAP8 VIPR2 ADIRF PRAME DHX37 RPS2 SEC23B RTN1 MBP YPEL1 DAP3 NNMT HLA-E WNK1 HAVCR2 MATN2 C1QA TMEM106B BCHE CTRL RPL13 KIF20A SYT1 CBX7 MASP1 IGH CASP1 FAM111B TICRR VKORC1 BCKDK GTF2B IFITM3 ZFYVE9 PLCG2 UBC FLOT2 SLC40A1 VPS33A MAP2K7 TNF MAP2K6 CEACAM5 IFNA16 OSR1 PPP2R1B DEPDC1B CCR1 CYP7A1 CADM1 TYK2 INS PPP1R1B XCR1 CRX PPP1R14B CLDN3 TCF3 FIS1 APOE DEFA1 MRC1 PYCARD PA2G4 CHMP2B PRKN CD3G AHSA1 LOC102724971 KRT20 IL17F IGF2 DNASE1 GP9 AXL S100A7 LGALS3 UMPS RAB8A CD4 ARF5 CD163 OAS1 INTS3 METRN EPSTI1 ACADL GFAP SLC11A2 GBP7 UGGT2 TPP2 EIF2S1 TRIP13 SPAG5 WFS1 FABP5 CREB1 PIP CD19 PTEN EHHADH C1R PARP10 MOGS ECHDC3 CCR5 DYNLT4 CATSPERD MRPL14 INTS6 MRPS2 GZMB GAK THBS3 ARID3A CCL2 CXCR4 MB CIMIP2B MAGED2 ACTR1B COMMD6 AGXT REL SPMIP6 OASL SH2D3C CYP1A1 LPA CTLA4 TYMS OAZ1 CCDC74B SELP PTK2B S100A13 CTSB EPCAM TCF7L2 PALS1 SPAG9 IL7 BID ERGIC3 TNNI3 SERTAD1 NR1H4 TOP2A ABCB6 POLR2E IKBKE GFER PIK3CA EPO GCLM APOBR H2BC17 EIF3C GH1 SCHIP1 PROS1 CXCL2 TPCN2 ZCRB1 CKAP2L IFNA21 RPL17-C18orf32 CCNB2 COL3A1 PLCG1 ITGB3 NLRP1 CCR3 DOC2B LAMC2 BCAR3 FCER1G IFIT5 SERPINC1 CFAP144 GSK3B CFTR SESN2 ACTA2 RPS21 ANGPT1 RPL22L1 GANAB PTGDR2 PDS5A GREB1 PCSK1N PWWP2B EXOSC3 RB1CC1 FABP2 RPLP0 ST6GAL1 TARDBP PTPRS AVPR1A F11 KCNH3 OAS2 PRDX3 TAS2R1 GZMA EIF4G3 IRF4 C5 NR0B2 PHB1 CCNE1 H2AX MAPK10 VPS18 SLC15A3 RIGI NRP1 SETD2 CXCL1 HELLS APOA2 KLF2 MMP13 EHD1 PRH2 CENPA PCSK5 DEPDC1 CD48 NBL1 KLRD1 SMARCA4 CTSC IL2RA FOLH1 RPLP2 ANPEP AKAP8L F2 COPS6 KLHL14 ADAMTS13 FAU POMC COL4A4 ZNF215 AFAP1L1 SCD CCN5 PDIA6 RPS9 H3C8 ZYG11B MS4A1 DCTN1 DHODH RPL37A NEFL CHMP4B PTX3 NCAPH2 NAT8 SEMA4B PRKCSH PPP1R3B ANXA2 FUT8 PDCD1LG2 PAPPA RAD51 UBTD1 IL18 SMPD1 CCT7 LAMB1 EPHA3 PIK3C3 BCL2L11 DEFA3 MAT1A HSF1 MGAT4B RAD51AP1 OSMR TRIM59 RPL24 ABCB11 KIF18A PPP1R3D HSPA1B CRELD2 MTOR CA2 RPLP1 SYK NENF SUMO1 FOXC1 ROBO1 ESPL1 GOLGB1 CHMP6 PTK2 ATP13A3 AP3B1 DNAH8 CXCL8 FUT3 F13A1 TBXT KIF4A PPP1CB CXCL9 DIO3 TNFRSF1B COPS8 NDUFC2-KCTD14 PIK3CD COX6A2 SEMA6D CMKLR1 TUT1 C7 PLA2G4A GATAD2A CD209 ELANE CD274 MADCAM1 FTL C8A ERBB2 MIB1 ITGAL IL5 XDH ASZ1 HSPA5 RPL26L1 A1BG STAT4 RB1 MAT2B GPX4 TLR9 SOAT1 TLR2 ACTA1 MBTPS1 TPM4 TRAF6 CRYGC TLE4 IL6 GBP4 EGR1 SERPING1 GOLGA3 PLA2G7 RPS10-NUDT3 SAR1A STEAP3 IL12B PON1 NLRP3 CXCL13 CS RPL22 ZWINT IGLL5 CTNNB1 CXCL10 S100A8 LCK H2AC19 CTSH SOCS1 DDX10 TMPRSS4 RPL3 STS TNFAIP3 MT-CO2 RPL28 FGFR3 ATP6V0A2 KLK3 TK2 RPL13A ALDH3A1 RPL29 IFNAR1 NDUFC1 AP1G1 CAPS EIF4H RPS27A VPS51 EEF2 TWIST2 PIKFYVE MOG TFRC MDM2 CPT1A IL1B NAPSA TOP1 SYN2 BEST1 ADAR MAP3K4 POLR2A PF4 GPX2 FAM47E-STBD1 VWA7 BACH1 ATG14 CYP8B1 MYO1B GIMAP7 CYP11B2 KRT10 CABIN1 RPSA ELK1 GINS2 ARCN1 CFAP73 STT3A FOXO1 DNER FASTK PSEN2 NARS2 PIK3CG KEAP1 MPST CIMIP1 RPL38 RPS6KB1 MAOA PARP4 SH2D3A TAPBP CCL11 RPS12 EIF4E SMAD3 CKB IFNA7 PARP6 CD40LG RBMX SLC7A7 IL4R CCT6B TMEM41B PPP1R14D PLG RAP1GDS1 BRAF KLKB1 AKT1 ARSL CCNE2 PPP1R3A MCUB RPS3A ATAD3A RPS6 TRIP4 TSR1 TRADD IRF2 UTS2 COPS5 TXN2 GRIA1 GSDME MRGPRD SAGE1 HRH4 LMNB1 RPL7 NGDN PYCR1 SKA3 SPIRE1 H2AJ LAG3 CYP3A4 CCDC13 BECN1 MTM1 PIERCE1 HESX1 SPATS2L LRRFIP2 ETF1 DOCK6 CDCA2 APOL1 CSNK2B VDR SPACA3 TRIM21 CITED2 LAMB2 RELA PLAT RPS6KA2 EDF1 IFNA13 RPL23 CLSTN1 FUT1 RFC1 PRPSAP2 DGCR6 NUP214 S1PR5 RPS4X SIVA1 AKT1S1 PDK4 NR0B1 GCNT3 PDCD1 DEGS2 PTRHD1 MS4A2 EPB41L3 FCGR2A GPT UBB ITSN1 COLEC12 CCR6 ADAM8 BORCS7 EYA1 CBFB PLAUR ITK BLOC1S1 RPS13 INAVA POLR2I LILRB1 PMS2 MYC RPL34 EIF1 NEMF DDA1 CA12 MAPK11 EDNRB SGTA PPM1A COXFA4 FAS ATG7 ARIH1 TGM2 PLAAT2 CYP27A1 VMO1 GADD45GIP1 S1PR1 TAS2R38 HOATZ NCAPH SPECC1 ID1 DYNLT2B GALNT1 ANXA1 DNMT1 PIK3R4 ACACB KIF2C SIRT5 CFI NR4A2 PER3 SPINT2 SDC1 RPL11 CXCR6 CCNA1 PCSK9 KRT12 ARL4C CDKN1B MYLK ABO LILRB4 CYP2D6 EPHA7 TST MYH10 PSMD3 THPO IMPA1 BLVRA KDR RRM2 PARP14 HLA-DRB4 CIITA PZP MYO1E CAMSAP2 MOK JAK2 ERCC1 RABEP2 TXNDC17 ABCA13 ZGPAT CEBPG MYH7 ADRA1A PRKAA2 TBK1 MAS1 HGF MCOLN1 PRKCG SOCS3 IRAK4 SDCBP KLRC2 RIOX2 ATG16L2 DLGAP5 UBXN11 PARM1 C22orf15 ANKRD22 TSHR CAV1 SCRN2 UGCG SFTPD EIF2B1 RBX1 LEP CSNK1D GRIN2B CSF1 VCL CAMK2A TLE2 VIM NOS3 TRPV6 NEDD4 MPHOSPH10 USP18 MX1 GZMH HP S1PR3 PIK3C2A BDKRB1 EGFR IFNA4 TMEM205 ATR CD151 EIF3A LARP7 TUSC3 PAK6 FLT1 CD9 POLR2J TCEA2 IFNA14 ITGAX C9orf72 HERC6 FAT1 ST6GALNAC4 FUZ RPH3A ALG11 SCARB1 WFDC6 ATF2 ANXA5 SRC NUP210 MME PPP1R3F CNBP BMP2 CD177 CISD1 MYEF2 BDKRB2 DDX5 IGF1R TGFBR1 TPX2 AMH NECTIN1 EDN1 SLC25A6 FAM174A RGS13 ATF4 FLVCR1 VPS45 TNFSF13B LAMA4 RPN1 RIPK1 ACER2 PRKAA1 MGAT2 CCR2 RPS7 C19orf53 CHMP4C RPS17 LAMTOR4 U2AF2 IMPA2 SLC2A2 PALM PTBP1 DRC12 ATP5ME LRCH4 HERC5 EIF3G ASAH2B HBEGF BAK1 IFNB1 BCL2L1 MAVS SCN5A CYCS DCAF7 POLQ SBNO1 FBXO32 C12orf57 AIFM1 ZMPSTE24 SIRT1 MT1M ATP6V1C1 ACSS2 RPL12 NOTCH1 WDR5 COMMD8 SIRT3 POR TSC22D1 TIMP1 FLT4 NPPB ERN1 RPL23A MBOAT7 MIF NEK9 MAPT B3GALNT1 SLC6A20 P2RX7 FBLN5 HPN FURIN RPN2 RPL10 FASN MCL1 IL37 PCNA CXCR3 SBK1 RTN4 CGAS CPB2 IRF7 CSF2 ABCC4 RHOD DDOST RUVBL2 TMEM190 RCN2 LOXL1 DTL MPO TNFAIP6 GSR PIK3CB MMP25 TLR7 ZAP70 DDX60L AATF POU2AF1 FYN TRIM6 GGTLC1 NDUFB7 JAK1 LMNA NDUFA13 RPL35 GRIN1 DIAPH3 GLUL STAT3 MUC1 TIMM29 NOB1 FOCAD IRF5 EIF2S2 GUK1 VPS16 LRRC10B SLC26A5 LMTK1 GIPC1 CTSL AURKB TUFM HLA-G PLAU C4A EEF1D ZNF318 BDNF CHKB MGAT1 HSPA1L ZNF503 HOXB5 RPL8 PPP1R8 CHMP2A ENO2 NEIL3 PLK4 TNFSF14 SURF6 IL10RB GTF2F2 EIF3F EPHA2 CASP3 C3AR1 BHLHE41 RPL18A SPNS1 FOXM1 RPL17 TWIST1 MAN2A1 ANO7 CYP1B1 DYNC1H1 LMNB2 RSAD2 IER3 SIGLEC1 MAPK12 HSP90AB1 GRM7 AP2M1 NPC1 LOC389831 BST2 TIAM2 TREML4 ATP5IF1 IFIT1 PALM2AKAP2 PRMT5 IL38 GSK3A EIF1AX CST3 ULK2 CCNB1 EIF2AK3 SNAI1 MS4A7 DSCC1 PRRT4 MYBL2 PIK3R1 KIF15 ST3GAL3 TSPAN7 PBX1 COX8A SLCO4C1 APOL3 CEACAM8 CYB5R3 PPP1R15B MTNR1A CSE1L NDUFA2 TOMM7 CBR1 PLA2G2A DDIT3 CD247 TAC4 CARD16 PPP1R3C PLIN2 HSPA1A GINS1 MAFB WIPI2 EIF4EBP1 LAMP2 PPP1R3G CTSK IRF1 KPNA2 CDK1 RPL37 G6PD IL17A NCOA4 EIF2AK2 RPS4Y2 KRT19 TICAM1 RPL4 GRIN3B SSR4 RPL10A PPP1R1A SRY MAT2A ACOD1 IFNL4 ABCC1 RPS19 F3 EIF3CL TSTD1 PARP1 CD84 GCG WARS1 CCND1 ATG13 RIPK4 AURKAIP1 MYH11 AKR1B1 CCL7 STING1 LIFR CDK6 PTPRC RPL15 C1QB RPS24 BUB1 PTPRN RACK1 STEAP1B PPP1R3E ABCC2 MAL IGHMBP2 MOXD1 CCND2 DYNLRB2 CYP1A2 DDX6 IFNAR2 C11orf97 HDAC1 NFKB1 IL1R1 CANX OCA2 IL13 TNFRSF13C BBC3 FBXW9 MUC5AC ITGB2 SOD2 GCNT1 LGALS9 AQP4 FCGR3A PGF NPS TNFRSF17 AVP SMIM22 HAGHL SEPSECS FPR3 ATG101 BAG6 SLC2A5 LY6E RNF103-CHMP3 CES1 NUP58 ADAM17 SURF1 VDAC1 PRKCA CLEC12A PPARA UBL5 EVI2A FAM187A RPS26 EXOSC2 MMP2 MUC3A NR3C2 KLK4 SEPTIN4 AHCY UBE2L6 ELOB SUGT1 CASP7 SIGLEC14 IL22 EME1 SLC39A10 CARD11 ALPI TM7SF2 E2F1 CNR2 SFTPC RPS4Y1 KNG1 ANKRD65 MMP1 EPN2 NAAA CMPK2 CD3E PTGS1 RBM15 RTN2 HSD17B4 PPIG MS4A3 LBP LCT HSPBP1 ALOX5 TXN GABRE KISS1R CALCA CLDN7 CEL CPB1 AGTR1 NUSAP1 IKBKG ME2 VCP PFKFB2 CAPN1 IFNG KRT18 PSME3 IL33 TLE3 CALCRL LPAR2 CHRFAM7A ENKD1 SELENOH SLAMF7 CCDC86 TLR4 DPP4 RPGR PRH1 PPIA ELN MAGT1 PRDX5 RAPGEF5 TARS2 JCHAIN OMA1 RPS27L NR1I2 CPE MTF1 ULK1 SCPEP1 PRDX2 APRT ITGAV IFI44L BRMS1 DEF6 RPL32 KIF11 ZC3H7A CXCL11 NPR3 TUBB2A CEBPB CDC25C RPS29 BMERB1 ARHGAP42 IL4 TEDC2 NEU1 SLC6A15 ASIP CYB5A TGFBR2 BSG NCAM1 SCGB1A1 MNT SLC5A2 RAE1 HASPIN CPS1 NCKIPSD POLE2 IFNA5 CIB1 PDE4A S100A6 UBA52 CHEK1 IL17RC OLR1 ANLN SLC6A4 UROD PRG3 TFAM IVD PRLR RPL36A-HNRNPH2 BRD8 NFKBIB PEG10 COPS7A SERPINF2 HLA-C FOXO4 ATN1 SKAP2 WDR26 TRAPPC2L NRG1 IL1A ERGIC1 RAB14 PPP1R14C ESM1 IFI27 RPL30 APAF1 CHUK ACTB INHBA ATP2C1 UBA3 ITGAM EIF3B PPP1R13B RPS6KA3 HMMR DAPK3 NQO2 POSTN TMEM255A SLC25A3 PNPLA3 CD79A ABCE1 ENPP2 ADAMTS2 BRD2 RPS18 RPL31 CFAP184 CRIP1 CIMIP2A FCGR2C TLR5 PRF1 RPL9 OPN1SW RGL2 FTH1 FGA SERPINA1 SDS GOT1 CIT SLC6A1 TUBB TIMP2 MTTP HBB MS4A6A DBH H4C8 ASL REEP5 CLU IDO1 TRIB3 BAD SLC16A14 ATG10 BTK GGTLC3 NEDD1 ELAVL2 CFAP97D1 RMND1 GSTA2 APOL2 CASP8 MAPK13 ST3GAL4 EIF3H ELOC AHR STX17 ATF6 TRIM5 RRAD ATP6AP2 FYCO1 GJB3 MTX1 FN1 HMOX1 BAZ1B SYT2 ANKRD45 SERPINE1 CADPS REN RGS18 VHL GTSE1 HNRNPA1 CDK2 NUP54 CCL4 TLE1 PPP1R2 NOS2 SRP19 RALA ESR1 CEACAM6 CDCA7L ABCB1 PLAAT4 BUB1B SOX5 UVRAG GADD45A ADM SCFD2 TLR3 F7 PTCH1 IRS1 TLR10 CDH6 SAMD9 SOD3 RPL14 ACSL1 RPL3L GSTM3 COPE KNL1 ATG5 INPP5E XBP1 FAM180B ATP5F1E SPEF1 CCL5 NCF1 ALDH1B1 PDP1 LDLRAD4 IGLL1 HLA-A CPA3 ACADS SERPINA5 CDC25A EPHB2 TXNDC5 HTN3 RPL36A TF TSPO JUN KIF14 FCGR2B CDH1 GGT1 TOMM40 ATP1A3 CCN1 CDC6 SIGMAR1 CPQ S1PR4 RGS19 FEV STAT1 SMAD2 EDEM2 MZB1 GIGYF2 SLC18A2 PPM1B FNDC5 RO60 COX5B PKNOX2 C4B SLC3A2 MCM2 MYCBP2 FBXL12 SMARCB1 ISG20 NOX4 RPS23 LYAR COPS2 FAM3B TRPA1 CDSN GPR84 CDC20 PTPRF JUNB DNPH1 CD68 TBL1XR1 SLC33A1 CD14 RPS20 BRD4 MCF2L RPL19 GBP1 SFN NOL10 PLA2G15 CYP3A5 PAEP AOPEP CD2 SAMD9L IFNA1 STK39 RAB7A RAC1 IQGAP3 IRF9 MGAM2 POLR2B HLA-DRB5 MMP3 UBE2I CFB ARPC5L H2BC7 CLCN6 CALR UGDH CD164L2 E2F7 MTMR6 SF3A2 LOC102723407 FBXO39 KDM4B IFITM1 SQSTM1 TRIM8 GLB1 MYD88 CPOX RPL5 GAST C5AR1 SELE MGAT5 NDUFV1 IFT43 DRD4 DEFB1 CD8A NFATC1 NME1 PRKAB1 SREBF1 CEACAM3 ST6GALNAC2 ELMO3 CPAP PPARG LSAMP RPL21 MEFV LRP1 OPTN CCHCR1 NDUFAB1 OTOR HGS RPL10L CEBPE IRF3 RPS5 TNFRSF13B

Column: Table_4.xlsx-Puerarin-CYP3A4
Genes (343): ACE SQLE HRH1 HMGCR PPARGC1A NOS1 BMP4 BAX HTR2C SPEN GPER1 KCNH2 TYR SQSTM1 KL IFNG PLOD3 AR TXN GPT CDH1 DUSP3 NFKBIA KCNMB1 SLC25A29 MAPK9 UGT1A1 CPSF3 SLC22A4 PYCR1 UGT1A6 CROT VRK2 ADRA2C P3H3 IFNB1 ABAT UAP1 GSTP1 BACE1 MCL1 SLC22A5 F7 GALM GSK3B SLCO1B1 AKT1 UBC UGT1A9 PPARG TERT CYP2E1 CREB1 CYP51A1 PFKFB3 CAT NOS3 ALOX15 LIF SLC29A1 SLCO1B3 GRIN2B LARS1 CHRNA2 FES UGT1A8 MC1R KCNN1 MT-CO1 ACHE PRODH EGLN1 GCLC SLC6A2 CHRM2 PRKCA PADI2 FBP1 GSR PARS2 IARS2 HAS1 CYP7A1 PPIG RPA3 ESRRA OPRD1 COL3A1 TPT1 OAT F2 HTR3A MT-CO2 UBA52 HSD17B1 SLC25A2 PTGS1 CRAT SV2A GRIN2A ASL TYRP1 PTDSS2 AZIN2 MIF TBXAS1 CA4 MID1 CASP3 FOS F10 PADI1 CHEK2 IL2 HSPB1 NQO1 AQP1 ALOX5 ALDH2 SLC25A15 PTGS2 MT-CO3 SIRT1 GRIN2C PLAT FBN1 TLR4 TNF TARS1 DSG3 KISS1R SCN10A CDKN1B XDH PADI3 ANXA1 ACADM IL6 SELL GRIN3B PPP1CB GATM CHRM3 HK1 MTOR PDGFA JAK3 CHRNA3 ICAM1 PPIC MPO ACLY LCMT1 CACNA1I ADORA1 PRKCZ DGKG GDPGP1 SRD5A2 FYN IL1A PTGER1 STAT3 AQP3 PRKCD SLC2A1 ABCG2 RHOQ BCAT1 ESRRB NQO2 ESR2 CPT1A JUN CBR1 LTB4R PGAM1 CA7 FBN2 DDX50 HMOX1 LYZ SLC47A1 GPI NTSR2 CASP9 RELA IFNA1 CD40LG CCN2 NFE2L2 PLAU IGF1 TNFAIP6 VARS1 EGF SLC6A3 NOS2 ARG1 SYNCRIP SLC5A2 PTGES CHRM5 TOP1 SOD1 COL1A1 ACOX1 LDLR CES1 UGT1A10 PGR SELP HSD17B2 GRIN2D XIAP PRKACA ACTA2 SLC25A20 TGFB1 VEGFA EGFR TIMP1 CA12 CYGB POLR2H LDHA ALOX12 PRKCG SREBF1 PRKCB NFKB2 SOD3 CA6 CALM1 VCP GADD45A TRIM21 HTR2A ACACB RARA IKBKB MGAM TP53 CHRM1 HIF1A ZNF692 MAPK8 PDE4D CACNA2D1 PML PTPN1 MAOB KCNK3 CACNA1B OPRK1 PTPRS KPNB1 MLNR RPS6KB1 ESR1 MAPK1 CDKN2AIP F2R CACNA1A TBX1 SLC7A2 OAZ2 CHRM4 MERTK UGT1A7 PRKCE MMP2 FASN ITGB5 FASLG SLC25A4 BCL2 INSR GRIN1 CA2 IL1B UGT1A3 ERCC4 BAD PARP1 CYP19A1 PPIA CAMSAP2 SLC25A5 VCAM1 BACE2 SLC6A4 ALDH1A2 NSMCE2 ALB MAPK3 F9 THNSL1 FGF1 LEPR OAZ3 GDNF MMP9 ACE2 NOX4 ADORA2A ABCB1 PIK3CA CPT2 AGTR1 EIF4EBP1 PGP MAOA TIMP2 OPRM1 UBB FAS UCP2 NFKB1 PON1 ACACA DDAH1 CACNA2D2 BIRC5 PFKP PLIN2 AKR1B1 CAPN9 SMARCA4 ACR SCN11A SELPLG KCNK9 CASP8 PRKCH NR3C1 PPARA CHRNA10 PTDSS1 MYC KCNN2 SCN5A RPS27A

Column: Table_4.xlsx-EHF-CSAG1
Genes (848): TNFAIP2 PCCA ISG20 IDH1 CD59 TFAP2A JAM3 SEMA4B SLC41A2 NFKB1 MBL2 HERC5 INSR PRSS1 RNF19B AFAP1L2 TRAF3 CXCL5 CCL22 NPPB CX3CR1 TMEM229B LMNA OPRM1 FBXO6 APOB PLAAT4 HSPA8 GPT CFHR5 CANX HORMAD1 SLC38A5 IL5 IL13 POSTN CEBPB MAPT SCN1B RNASE3 ACE CXCL10 DSG1 SEMA3A IFNA1 GAS6 PTS CCR6 NUPR1 TNFRSF9 CCL2 CLEC4M FOXP3 TUBB ALB CALML3 CXCR4 IL33 EEFSEC PTGER1 IL12A F10 CD46 CD163 ENG CD3D NUAK2 MEOX1 C1R STAT1 TJP1 PTPRZ1 HLA-A EZH2 HLA-DQA1 AGTR1 GSTP1 ITGB3 BTC MYC XAF1 PLAC8 SHFL TAP2 RELA IFNB1 CEBPD SECTM1 OAS3 ADA DDX17 IL1A PRKCE GUSB PTX3 CXADR HCN2 EIF2AK3 IKBKE TNFAIP3 MBP IFIT5 IFITM2 ERCC6 LTB SOCS1 PDGFB FGF20 CYP2B6 PCDH10 MUC16 PATL2 HLA-G RASGRF1 CCR5 FSTL3 IL34 TRIM14 CCL4L2 CFHR3 IL1B PECAM1 IFIH1 FCHO1 FCER2 CD200 GSR CCL17 STAT2 GTF2H2 BTN3A2 PYGB SREBF1 PRKRA MAPK1 CR1L NMI XRCC6 C4B CHRM4 FURIN PCNA NFKBIA PNPT1 GAPDH CFI TNFRSF10D HPSE FGFR1 GCH1 DRD2 LPL IL7R MPO NRCAM PDPN GNB3 SLC6A4 ICAM1 HAVCR2 MAL2 IFI44L CPA6 CCR3 CFP EDNRB SP110 SNCA OMP CXCR3 MMP9 NOD2 TTR PTPN11 HLA-F IFNG H2BC21 IGF1 DDX41 PML IL17A CFD CXCL3 F9 APOA1 CXCL8 CTSL HLA-DRB1 ERVW-1 MAPK8 ZNFX1 GAL MASP2 CFHR4 SLC37A2 PSEN2 TENT5A MT1B FAH PRODH B2M CCL3 GORASP1 APOBEC3G ACVRL1 PLG HADHA EGR1 KIT INF2 ACBD7 TNFSF10 PRRG4 ANGPTL1 RNASEK CYP3A4 MTHFR TYRO3 IL15 GBP1 CD55 COL21A1 CSF1 C2 PCDH19 PIGA REN MTOR APOL3 CFHR2 CD38 SPDEF CXCL1 THBD STAT3 APOL1 CHEK2 PLEK DCLK1 ACTB SBK1 TNFAIP6 CD36 CFB CSAG3 GTF2H1 AHSG NLRP12 TNFRSF1A C1S MB SERPINA3 MYH10 SPARCL1 SAMHD1 ITGA2B CYP1A2 KRT18 CASP3 WFS1 SCN9A MUC5AC ST8SIA2 IRF1 EEF1A1 SOD1 PCDHA2 SAP30 SLC25A28 CR1 CSRP1 PDGFRA CDKN1A TRANK1 SAA1 PDGFRL KIR2DL3 TMPRSS2 TLR3 ERCC5 CX3CL1 NAMPT SLC2A1 CH25H PLAAT2 NFKBIZ RAG1 LBP RBMXL2 IL16 MIEF1 HAS2 JCHAIN BSG BDNF TAP1 TRAF1 ANGPT1 VDAC1 HMGCR SMAD4 HMGB3 LSP1 FGF5 GCG POMC RFLNB PCDHGA7 DMP1 BTN3A1 HLA-DOB C3orf70 SYT1 BTN3A3 GSTM1 TRNT1 LEPR LAMP1 TGFB1 CISH BAP1 HTRA1 SLFN13 FGL1 CHUK ITGAV TNFSF13B FST PXT1 MRC1 HERC6 RSAD2 IFI30 ACTL8 GYPC TLR2 KRAS JUN ACSL5 NIPSNAP3B PPIA HLA-C CNP SLC4A1 ZBBX HSPD1 SIX1 H1-0 ADRB2 TRIM22 GGT6 SDHB IL12B CD68 AKT1 TXN CMPK2 PYY BEST3 IL23A LIPC PTGDS MMACHC NPPC UBA7 IFNAR1 LGALS3 IL10 TLR8 FAT3 IFI44 RB1 LACTB PMAIP1 CXCL11 HCRTR1 LGMN NOS3 KLRG1 CDH12 CCL11 CRH HLA-DPA1 PNMA2 ADCY10 SLC15A3 CD28 NLRP14 ANGPTL6 CPB2 ANKRD30B CASR NOG MEX3B UNC93B1 CASP9 PCLO TDRD7 EIF2S1 TRIB1 IAPP WAS OR2B6 RBM45 PLA1A NUP98 TRIM25 GBP4 CD69 BST2 RIGI CD14 EPSTI1 CXCR5 IFI6 PRKN FCGR1A PPIG EDNRA HMGB1 SCARB2 TBK1 GDF2 RARB VNN1 PAH COL12A1 LAMA1 H2AC18 MAPK14 RHEBL1 TRIM21 CALR CS NEU1 LEP TF WDR64 SCNN1A CXCL6 MINK1 THBS1 RHOA ERCC1 CD3E ABCA4 SLC17A5 BLZF1 ERCC2 APOL2 CD209 IRF7 ARHGAP18 RPS6KA6 HLA-DRA NAGLU UBD NFE2L2 RANBP2 SLC11A1 BOLL SLC9C1 TLR4 KYNU CCL4 RHBDF2 KNG1 ICAM2 FOS PTGS2 SELE CFTR ANXA5 TNF ENPP1 VIP DHX58 SLC22A16 BIRC3 RPS27A SOD2 VKORC1 CXCL9 XDH CD8A CYP51A1 RET CD34 CYBB RNF114 LAIR2 ALDH1B1 PAF1 PPP1R14A SGK1 MLKL EGFR MDM2 RNF213 PLAT ATP10A PCDHGA2 PHF11 BATF2 WDR1 SERPING1 OAS2 IFIT2 AXL SLC6A19 C4A GABRE PCDH17 JAK1 GPX3 DDX3X LCN2 GABRR3 LIPA C5 IVNS1ABP CXCR2 ELANE SETBP1 STIM1 ACE2 PABPC1 PGR IFNA2 LTF PIK3C2A KMO CFH FLI1 PARP10 MAVS FAM13A IL18 ODC1 NPY IFITM1 GRB2 SLCO2A1 SYT17 SLC7A2 TNNT2 DTX3L HNF1A FCGR2A SLC26A4 TSLP UROD PIK3CG CYP2J2 RETN PTHLH GMPR USP18 SCN1A DHPS PTGS1 DENND2D ADGRV1 TMSB15A GHRL RAD51 PTH CYP26A1 GCNT4 KDR SORT1 PSMB8 C6orf58 JAK3 CP FILIP1 DRAXIN S100A3 IFNL3 VSIG10L CLGN SFTPD HCRT AGT LAMP3 IL21R MEFV ARMS2 BCL2 SLC34A1 IFI35 PRND TGM2 LAP3 VTN VDR TMEM63A COL4A5 CD79A CEACAM1 KPNA2 F8 IL6 GLO1 GABRD DDX60 BCL6 OASL DHFR ADA2 CDKN2A NLRC5 HSP90AA1 CEP44 STX1B SMCO3 IFI27 CD4 C3 THEMIS2 C5AR1 CXCL12 SYNPO2 ADIPOQ SLPI ST14 PPARA CD40LG SERPINA1 ANPEP SERPINB1 SMPD1 DDX60L GBP5 CASP1 UMOD HES4 AGBL2 MX1 FBLN5 CCL20 MOG ADAM28 VEGFA ANKRD45 ESR1 TNFSF15 FUT2 PLSCR1 ESR2 TMC8 MTM1 NEURL3 PON1 TNIP3 SDC4 HELZ2 PLEK2 OGFR PPARG NOS2 HLA-B ECEL1 ALKAL2 SOCS3 EFNB2 VCAM1 SLFN5 WNK1 OXT ACKR1 CFHR1 FGF2 ACADM RIPK1 F13A1 HSH2D RTP4 ARL9 CTSB BMP6 CYP11B2 IL18R1 TP53 SFTPA1 SLC1A3 RNASEL FGB SAMD9 RUNX1 CLU CTSS COX5A GPRIN3 INS OTC SELP MST1R SCN2A IL21 ISG15 MYH9 SST SELPLG IDO1 YPEL1 TLR9 DDO HNRNPK F3 CD9 AREG WNT9A RGCC PLEKHA4 MMP17 CBL NLRP3 TCN2 PCDHGB1 IFIT1 TTC39A NPPA SRC ART3 PARP9 XPO1 RECK OTUD7A G6PD ADAMTS13 BAAT PRNP DEFB110 CRP CCDC178 SARS1 PTK2 GABRG2 MX2 HCN1 HTR1A CIMAP1B RPA1 CCK PARP14 APP CD83 APOL6 CALCA NAAA CCL8 CLEC4G TM7SF2 TYMP AFP CDKN2B PIK3R1 IL2 GC IFITM3 ETV7 KPNA5 VWF CALHM4 XPA DPYD EDIL3 PKD1 KRT8 APOBEC3A PANX1 NPM1 GZMA JAK2 ABCA1 PPM1K BTD CAT NR3C1 CELSR1 UBE2L6 NUP210 ITGB1 OCLN IL6ST IL2RA FCN1 ADRB1 GZMB CCL5 SERPINC1 PSMB9 ANGPTL4 PNPLA7 APOE IFIT3 LY6E ARHGEF26 RALGPS2 GCM1 FGA FBXO3 TLR7 HIF1A CACNA1A TYR HP KLF4 TFEC CDK6 SERPINE1 FASLG AGER PI3 TLDC2 HFE IL6R ITIH4 CXCL2 MDH2 ABCB7 LGALS9 SAMD9L IRF3 DGKE FGF23 STC2 IL4 CLDN23 SIRT1 CSF3 HLA-DQB1 GBP3 TGM1 H2AC19 DCDC2 EIF2AK2 RHOV PICALM CD79B OAS1 KIR3DL1 SMTNL1 C11orf96 CSF2 LGALS3BP SNAI2

Column: Table_4.xlsx-common_genes-ACE
Genes (68): ICAM1 CAT ACE2 TNF TRIM21 SOD1 PPIG FOS PPARG TGFB1 TLR4 JUN BCL2 JAK3 CYP3A4 RPS27A IL1B NFE2L2 PLAT GSR F10 STAT3 HIF1A GPT PTGS2 MPO IFNB1 ESR1 ALB CASP3 NR3C1 CASP9 IGF1 MAPK1 NOS3 RELA IFNG FASLG PPIA SIRT1 NOS2 MYC PTGS1 TNFAIP6 NFKBIA MAPK8 XDH IL2 NFKB1 IFNA1 IL1A SREBF1 TXN IL6 AGTR1 EGFR TP53 MMP9 AKT1 VEGFA PON1 OPRM1 CD40LG MTOR PPARA HMGCR SLC6A4 SELP

Column: Table_1.xlsx-CTD-Gene_Symbol
Caption: 100, 54, and 96 targets from batman, CTD, PharmMapper, TCMSP, and SwissTargetPrediction database, respectively (**Supplementary Table 1**)  Related targets of puerarin  Click here for additional data file
Genes (124): CREB1 NFE2L2 IGF1 GCLC PPARG MAPK8 DSG3 AQP1 MAPK1 GSR TPT1 KL TNF CPT1A SQSTM1 ACACA ICAM1 AR SRD5A2 LDHA MTOR BCL2 PRKCD HAS1 MAPK9 RPS6KB1 LDLR TLR4 ACTA2 EIF4EBP1 UGT1A8 UGT1A3 CAT PPARA IL6 FGF1 NOS3 CASP8 AKT1 FASN VEGFA NQO1 PTGER1 CYP2E1 FYN FASLG IFNG HSPB1 CDH1 TYRP1 COL3A1 TGFB1 GSK3B BMP4 ACHE BIRC5 UCP2 GDNF RARA AQP3 ESR2 MYC MMP2 UGT1A6 ACOX1 ACACB TBX1 ESR1 PGAM1 NFKB1 TXN SIRT1 ALDH1A2 UGT1A9 MT-CO1 ALB UGT1A10 FBN1 CYGB HK1 CASP3 EGF IL1A ACLY PGR BAX UGT1A7 XIAP HMOX1 NFKBIA FBN2 CCN2 HMGCR MC1R TIMP1 NOS2 MT-CO2 SREBF1 UGT1A1 PML PTGS2 FOS COL1A1 PLOD3 PPARGC1A INSR PFKP GPI TERT SLC25A5 LIF NOS1 CYP7A1 SLC25A4 PARP1 ACADM MT-CO3 GPER1 GPT SLC2A1 RELA MAPK3 IL1B SOD3

Column: Table_1.xlsx-swisstargetprediction-Common_name
Genes (87): BAD CA4 PLAU PTGS1 ESRRA TBXAS1 PRKACA PRKCB ADRA2C F2 ACHE MIF CA2 OPRK1 F7 PTGS2 HTR2A IKBKB PPARG ESR2 XDH NQO1 IL2 KISS1R ESR1 PIK3CA PRKCZ LTB4R PRKCH ALOX15 DUSP3 PRKCA CA6 F9 MMP9 PON1 CA12 MAOB MGAM MAOA OPRM1 PDE4D CALM1 CYP19A1 BACE1 HSD17B1 CA7 ALOX12 HIF1A NOX4 TYR BCL2 ADORA2A PRKCD PTPRS NQO2 SELL PTGES AKT1 ALDH2 ALOX5 F10 MCL1 PRKCG TOP1 PTPN1 PFKFB3 EGFR AKR1B1 VCP SLC5A2 ESRRB TNF SLC29A1 TP53 MMP2 HTR2C HSD17B2 ABCB1 ABCG2 SELP SQLE SLC6A2 PRKCE ADORA1 EGLN1 CBR1

Column: Table_1.xlsx-TCMSP-Symbol
Genes (53): ITGB5 MMP2 GPT AGTR1 BAD PGP TIMP2 CASP9 SOD1 JAK3 IFNA1 PLAT CHEK2 RELA AR ACE2 PLIN2 HIF1A NOS2 PPARG CDKN2AIP F2R NOS3 BIRC5 IFNB1 MMP9 TNFAIP6 NFKBIA VCAM1 FAS GSK3B PRKCA STAT3 PDGFA CASP8 PTGS2 CYP19A1 MAPK9 CASP3 CDKN1B JUN BCL2 BAX LEPR ESR1 AKT1 CAMSAP2 VEGFA CA2 AKR1B1 GSTP1 SELPLG FOS

Column: Table_3.xlsx-GSE86282-id
Caption: obtained 320 DEGs with GES86282 and 176 DEGswith GSE133751 datasets, respectively (Figures 2C, D; **Supplementary Table 3**)  Related targets of EHF  Click here for additional data file
Genes (295): APOL1 OTUD7A CSAG1 LTB CXCR5 SLFN5 H2AC19 NRCAM LGMN CX3CL1 KLRG1 FBLN5 TNIP3 CNP SNAI2 CXCL8 AREG PMAIP1 PHF11 SPARCL1 ARL9 TLR2 CEBPD MT1B GZMA SGK1 SIX1 F3 MEX3B TRIM21 GBP1 IFNB1 PCDHA2 CACNA1A BLZF1 DDO SEMA4B SLFN13 COL21A1 CMPK2 TAP2 PCDH10 PLAC8 TNFAIP2 TRAF1 SLC38A5 CSF1 PTGS2 MX1 PLEKHA4 PXT1 SETBP1 PANX1 S100A3 DDX60L STC2 TNFSF13B TMEM63A FBXO6 C11orf96 CD79B BTC SLC7A2 PATL2 TLR3 SLC26A4 EFNB2 GBP5 SBK1 KYNU IFIH1 TNFSF15 PPM1K SAMD9L CALHM4 FST STAT2 POSTN PLEK2 NUPR1 ATP10A MX2 IFI27 CCL2 SECTM1 DRAXIN PNPT1 CCL20 NEURL3 SLC15A3 NMI ANKRD45 CHRM4 GGT6 LAMP3 PYGB PARP9 ANGPTL4 PLAAT2 CXCL9 MMP17 CLGN AFAP1L2 HERC5 PARP14 CXCL1 PCDHGB1 OASL SLC37A2 PTGER1 GCM1 IRF7 CSF2 RGCC ISG20 GBP3 ARHGAP18 NFKBIZ PTPRZ1 INSR FILIP1 RSAD2 CSAG3 APOL3 SOD2 BST2 ALDH1B1 TAP1 GBP4 EEFSEC JAK2 LGALS3BP PCDH17 GABRE FCHO1 SERPING1 MYH10 CXCL6 EPSTI1 RHBDF2 VNN1 VSIG10L SLC25A28 ETV7 DDX60 NLRP14 VCAM1 OR2B6 AGBL2 IL33 TRIB1 ZNFX1 PCDHGA2 EDIL3 YPEL1 IFITM2 NIPSNAP3B HERC6 CDH12 CD68 CD200 CD69 RFLNB RPS6KA6 EEF1A1 MST1R BEST3 SDC4 LY6E DTX3L NUAK2 CD38 BTN3A1 SYT17 TTC39A MIEF1 SPDEF SORT1 DENND2D MLKL GABRR3 RASGRF1 PCDHGA7 RHEBL1 CXCL10 C3orf70 OAS2 UNC93B1 PRRG4 ECEL1 HES4 C1R CXCL3 CH25H HPSE HLA-A CXCR4 H1-0 C3 DEFB110 HFE GMPR THEMIS2 FGF5 APOL2 CELSR1 IFI6 CFB IFI44 SAA1 KIT NOG HMGB3 APOBEC3G CLEC4G PDGFRL CYP2J2 GCH1 SP110 PNPLA7 SLC41A2 KMO SAMHD1 WDR64 CXADR PLAAT4 ARHGEF26 BOLL FGL1 ANKRD30B XAF1 PCDH19 RHOV CEP44 FSTL3 SLC22A16 TMSB15A HORMAD1 KLF4 SMCO3 ACBD7 IFI35 CYP26A1 BIRC3 SEMA3A OGFR CASP1 CR1L RTP4 COL12A1 SAMD9 IFI44L TNFAIP3 RIGI TNFRSF9 APOBEC3A IL6 H2BC21 PCLO ALKAL2 C6orf58 UBE2L6 RALGPS2 GPRIN3 TNFAIP6 FGF20 TGM1 LAMA1 IFIT5 APOL6 ISG15 ART3 TNFSF10 RNF19B HLA-G ICAM1 C1S IL7R HLA-F PLSCR1 SELE CXCL2 RNF114 CTSS BTN3A3 CCL8 IL15 LIPA ZBBX MEOX1 TYMP IL1A CYP2B6 TFEC DCLK1

Column: Table_3.xlsx-GSE133751-id
Caption: obtained 320 DEGs with GES86282 and 176 DEGswith GSE133751 datasets, respectively (Figures 2C, D; **Supplementary Table 3**)  Related targets of EHF  Click here for additional data file
Genes (176): IFI27 IFITM1 GCNT4 TDRD7 XAF1 TENT5A ZNFX1 SHFL LGALS9 SAMD9L PLEKHA4 CXCL11 RBMXL2 KLF4 LY6E PARP10 CLDN23 GBP5 STAT1 CXCL10 BTN3A1 FBXO6 SYNPO2 CIMAP1B USP18 ACTL8 ISG20 SLC9C1 HLA-DRA APOL6 JCHAIN NLRC5 ART3 CCL20 CCDC178 OAS3 UBD CALML3 TRIM14 TNFSF13B IFIT5 CMPK2 TAP1 APOL1 CSF3 WNT9A SCNN1A ANGPTL1 RNF213 TMC8 NEURL3 SMTNL1 CH25H ADAM28 CFB FAT3 NMI CD68 CXCL5 GCH1 MLKL HSH2D CCL5 EIF2AK2 DDX60 LIPC RIGI CD4 IFNB1 BATF2 HLA-F ACSL5 RTP4 NOD2 NOG TNFSF10 IL23A OAS1 BTN3A2 GBP1 IFI6 PPM1K LSP1 SELPLG IFI30 APOBEC3G ATP10A PRND UNC93B1 SELE OAS2 IFIT3 VSIG10L RSAD2 IFI35 PSMB9 VCAM1 DTX3L IL16 CCL8 IFI44L CSF2 LGALS3BP PRRG4 HLA-B TAP2 ST14 CEACAM1 IFIH1 CX3CL1 ANGPTL6 SAMHD1 OASL TYMP TNFRSF10D PLA1A PARP9 PLAAT4 HAS2 APOL3 SLC25A28 IFIT1 UBA7 IRF7 PSMB8 PNPT1 TRIM21 SLC15A3 TLDC2 EPSTI1 MAL2 IDO1 PLSCR1 HLA-C SAMD9 TLR3 PARP14 CXCL9 SP110 TRIM22 TMEM229B C1R SLC1A3 CASP1 HERC6 THEMIS2 TRANK1 HELZ2 ETV7 PHF11 IFITM3 ICAM1 UBE2L6 SECTM1 ISG15 TLR2 HLA-DOB IFI44 HERC5 DHX58 MX2 MX1 RET DDX60L LAP3 C1S DCDC2 BTC BST2 NUP210 B2M PLEK STAT2 IFIT2 GBP4 CCL4L2

Column: Table_3.xlsx-DisGenet-Gene
Caption: obtained 320 DEGs with GES86282 and 176 DEGswith GSE133751 datasets, respectively (Figures 2C, D; **Supplementary Table 3**)  Related targets of EHF  Click here for additional data file
Genes (46): THBS1 RBM45 TNF MPO ITGA2B CD163 SYT1 IL33 TM7SF2 ISG20 FOXP3 GAS6 ERVW-1 IL2RA RELA IFNG VEGFA HLA-B ANGPT1 IL6 HLA-A HLA-DRB1 VCAM1 ITGB3 PLG GORASP1 MRC1 HMGB1 SERPINE1 ELANE HPSE ADIPOQ IFITM3 STIM1 LAIR2 CXCL8 TYRO3 CALCA WNK1 DMP1 UROD ANPEP IL34 GZMB NAAA ICAM2
